Gene lists read by software from the paper's tables and supplementary files (Rummagene). Names were converted to human gene symbols, whatever the organism studied; row order is not kept.

Genes (42): ABCB1, ABCB11, ABCC2, ABCC8, ABCC9, ACHE, ADRA1A, ADRA1D, ADRA2B, ADRB2, AKT1, ANPEP, CYP27B1, ESR2, INS, KCNJ11, LARS2, MAPK1, MPO, NR0B1, NR3C1, NTRK1, OTC, PAH, PCCA, PCCB, PHKG2, PRKAA1, PRKAB1, PRKACA, PTGER4, RARG, RXRA, SCT, SLC25A20, SLC25A4, SLC6A4, SLC7A1, SLC7A8, SOAT1, TLR4, TNF
Column: Table1.docx-0-Target_gene
Caption: Click here for additional data file

Genes (41): ADRB3, AKR1D1, ALDH1A1, ALDH2, ANXA1, ASL, ASRGL1, ASS1, BCHE, CALCA, CAT, CBS, CPT1A, CTH, CYP17A1, DBH, DRD2, F12, GC, GPT, HAP1, HMGCR, ITGB2, KCNJ8, NR1I2, P3H1, PDE11A, PDE4A, PDE5A, PDE8B, PIK3CA, PIK3CB, PIK3CD, PPARG, PPIB, TPO, TRPV1, TYR, VDR, WLS, WNT4
Column: Table1.docx-0-Target_gene_1
Caption: Click here for additional data file

Genes (37): ALB, AR, ATM, BGLAP, CSF2, CX3CR1, CXCL8, CYP19A1, CYP3A4, ESR1, F10, FASN, FOXL2, G6PD, GGCX, GSR, GSTM1, HSD17B1, HSP90AA1, IGF2, MMP2, MMP9, NFKBIA, PGR, PRKCB, PRKCD, PRKDC, PRLR, PRODH, PTGS2, PYCR1, RELA, RYR1, SOD1, TP53, VCAM1, VKORC1
Column: Table1.docx-0-Target_gene_2
Caption: Click here for additional data file

Genes (30): AKT1, ALB, AR, ATM, BGLAP, CAT, CSF2, CXCL8, CYP19A1, ESR1, GPT, HSP90AA1, IGF2, INS, MAPK1, MMP2, MMP9, MPO, NFKBIA, NR3C1, NTRK1, PGR, PIK3CA, PPARG, PTGS2, RELA, TLR4, TNF, TP53, VCAM1
Column: Table5.docx-0-Name
Caption: Click here for additional data file

Genes (120): ABCB1, ABCB11, ABCC2, ABCC8, ABCC9, ACHE, ADRA1A, ADRA1D, ADRA2B, ADRB2, ADRB3, AKR1D1, AKT1, ALB, ALDH1A1, ALDH2, ANPEP, ANXA1, AR, ASL, ASRGL1, ASS1, ATM, BCHE, BGLAP, CALCA, CAT, CBS, CPT1A, CSF2, CTH, CX3CR1, CXCL8, CYP17A1, CYP19A1, CYP27B1, CYP3A4, DBH, DRD2, ESR1, ESR2, F10, F12, FASN, FOXL2, G6PD, GC, GGCX, GPT, GSR, GSTM1, HAP1, HMGCR, HSD17B1, HSP90AA1, IGF2, INS, ITGB2, KCNJ11, KCNJ8, LARS2, MAPK1, MMP2, MMP9, MPO, NFKBIA, NR0B1, NR1I2, NR3C1, NTRK1, OTC, P3H1, PAH, PCCA, PCCB, PDE11A, PDE4A, PDE5A, PDE8B, PGR, PHKG2, PIK3CA, PIK3CB, PIK3CD, PPARG, PPIB, PRKAA1, PRKAB1, PRKACA, PRKCB, PRKCD, PRKDC, PRLR, PRODH, PTGER4, PTGS2, PYCR1, RARG, RELA, RXRA, RYR1, SCT, SLC25A20, SLC25A4, SLC6A4, SLC7A1, SLC7A8, SOAT1, SOD1, TLR4, TNF, TP53, TPO, TRPV1, TYR, VCAM1, VDR, VKORC1, WLS, WNT4
Column: Table3.docx-0-Intersection
Caption: Click here for additional data file

Paper: PMC9294279
